Paper: PMC8154993 (part 2 of 4)
Source: Rummagene, which extracts columns of genes from supplementary tables. Genes are given as human symbols even where the study used another organism, and not in the table's order.

Column: 41598_2021_90424_MOESM1_ESM.xls-Table_S6-Unnamed_5
Caption: GSE24371 and GSE49261 associated with MM were retrieved from publicly available GEO repository (Table **S1**)  Supplementary Information 1
Genes (585): CHI3L1, HSPA1A, NREP, HOXA10, ESM1, TRIM59, NLRP3, CXCL2, GPR65, RHD, KIF20A, PMP22, PCNA, MAML3, UHRF1, ALDH1A3, DSCC1, MBOAT2, EXOC1, PLA2G7, CCNB2, WDR89, HIP1, TIMELESS, ANPEP, MINPP1, BAHCC1, GJB6, C3AR1, TICRR, CNKSR3, IL1RAP, LYZ, NCAPD2, ATP1B2, DMXL2, ENTPD7, PSTPIP2, SIRPB1, METAP2, CENPU, NEURL1B, CENPE, MNDA, MCM6, FANCD2, ZC3H6, PNMT, SYTL4, BEX1, B3GNT5, FGFR1, CNOT1, SLC25A37, LTF, SPIN4, SLPI, NRIP1, SPIC, KYNU, POLD1, C5AR1, GOLPH3L, PRDX2, OLFML3, ARRB2, TMSB4X, CCL20, MME, CD4, TMEM217, SAMHD1, TONSL, RAD54B, MNS1, TLR2, RNF125, DNAJA4, CXCL1, SUPT16H, CD68, SLC2A14, TUBA1C, KCNH2, CD24, MCM4, ABCG2, HOXA9, ATAD5, PNKD, CNRIP1, SP100, SLC1A3, B3GALNT1, CD36, ZNF521, PELI2, HHEX, TRIM6, KIF11, ZFP62, CTSE, HDC, MSH2, CEP152, GCC2, ESCO2, MPP1, SUPT20H, TUBAL3, KLRD1, PTPN12, NEFH, C2CD5, SKAP2, PLK1, MYO1F, VCAM1, SGMS2, RNF152, NRGN, BORA, HP, ATP7B, PLEK2, AUNIP, STRADB, TAC3, LEPR, ARHGAP22, KIF15, CYP1B1, ARPP21, MIS18A, TST, ZCCHC2, PLXDC2, SYNRG, GAS7, TRPS1, ERCC6L, ZNF322, IRF2, AKR1C1, NHLRC2, DEPDC1, CENPF, TMOD1, S100A9, ROCK2, CA2, SLC22A4, MAPRE2, ABCA13, TC2N, MPHOSPH8, SPAG5, IRAK3, CAPS2, SP140, SLC6A8, HPS4, MOSPD2, VAT1L, HPRT1, ERI2, GNAI1, CEP97, ZNF429, PTGR1, KPNA2, KIF4A, PTGER4, CHAF1A, ZNF256, IL1R1, ELOVL6, TNFAIP6, EFS, CEACAM6, PHACTR2, SHTN1, ANLN, PRKAR2B, ANXA3, NUDT1, LIN7A, STAB2, NOC3L, LRIF1, RAB7B, RILPL2, VNN2, ZNF253, SDC4, DOCK10, HOOK1, CHRDL1, ARRB1, GNG11, CAT, MPL, ITGA5, TCN1, ATAD2B, SPC24, S100A12, SLC14A1, ARMCX3, CDC42EP4, FYN, MCM7, ARHGEF10, CSTA, SLC40A1, PATJ, SORL1, LIMA1, RIBC2, LPL, RAD51AP1, HBQ1, TRANK1, CKAP2, CDC20, SACK1F, GXYLT2, RAG1, HES6, MPP7, TMT1B, MCTP1, RARRES2, FBXO7, YBX2, AKR1C3, CKS2, NRIP3, ZNF43, KCNK5, GRB10, SF3B3, IGF2BP2, ORC3, SLC16A9, AZU1, GAS2L3, ITGA6, STEAP3, APOC1, VRK1, ENO1, OBSL1, ZNF383, STAR, E2F8, ERMAP, AK4, DENND4C, RNF182, EGR1, SYCP2, CMAS, CCT6A, VANGL1, NMNAT3, OSBP2, GLIPR2, GLDN, RCC2, IGF2, NCF2, GNG2, UROD, SGO1, RAB32, CIT, OLR1, SCIMP, SERHL2, MMP8, ALDH1A1, HLA-DPA1, RAB3IL1, EXOSC8, LCN2, RACGAP1, KCNA2, CDCA3, TUBB, PARVG, CD79A, PROK2, SESN3, RSPRY1, COL23A1, CA1, POLQ, CENPV, CRYZ, DENND5A, ASXL2, CDC7, MMP9, SCHIP1, TPX2, DEFB1, MTFR2, IL7R, LTN1, GTF2A1, SLC29A1, CD226, ZNF850, ERLIN1, TRMT1L, RFC3, CST7, F13A1, FLT3, PARPBP, XK, ETS2, DEK, HAUS6, NUF2, TRAK2, MBP, ZNF438, ABCB1, ITGAM, CYTL1, MEST, SLFN11, CDCA4, ACADM, ABCD3, ATF7IP2, KIF13A, VPS36, TNFSF13B, SSPN, AOAH, TRIP11, EXO1, HMBS, HNMT, LYST, GMPS, FCAR, GPR137B, NTN1, OLFM4, GINS2, AURKB, CD84, AHR, CABLES1, SLC5A3, ASB9, CHD9, PLPP4, ACTN1, UBAC1, PTK2, NDC80, PARP4, TFRC, SLC22A15, NFIA, HMGA2, FUT1, SACK1D, ZNF260, SACM1L, SLA, SLC2A4, MPC2, STRIP2, HLA-DQA1, PTGER2, TLR4, POLE2, SEC23IP, FNBP1L, IL18, DYSF, ATRX, BUB1B, AGFG2, EMC2, CPM, TAL1, ORC1, RFC4, MEX3A, BUB1, ATP2B4, DMTN, ITGAX, CXCL12, DLGAP5, COG6, TMEM156, RTTN, GCA, MCM3, CYYR1, CD58, TOP2A, TTK, PDGFRA, KIF20B, SERPINB2, BLZF1, SPTLC2, MKI67, LMNB1, NME4, SULT1B1, BIVM-ERCC5, ASAP2, ELL3, ANKRD22, MYB, TGDS, NRXN2, MIMS2, CSGALNACT1, HMGB2, LCP2, IL4R, LPGAT1, DYRK3, EBF1, HADH, HBEGF, HMOX1, ZNF385A, GRK3, TPGS2, VAT1, CDK1, CDA, HMMR, GRTP1, ADD2, ZNF737, ART4, P2RY1, COTL1, ASPM, BRCA1, PYGL, PXK, USP15, TFR2, TMC7, BAZ1A, TNFRSF21, KALRN, PSMA1, KIF26A, G0S2, ESD, PIWIL4, TNC, CD96, GLRX5, ZNF721, PREPL, ZNF217, OSBPL3, BLNK, RCBTB2, PRKCH, SPA17, PTPRE, ZNF675, PTX3, RNASE6, NR4A3, TGM2, ZNF618, REL, PLAUR, PLK4, TPM1, TSPAN2, LPCAT2, ZEB2, IL1A, ST6GALNAC1, CCDC28B, BCL7A, CKAP2L, TEX30, ENG, TROAP, SMIM24, BAALC, NCEH1, CYBRD1, GPR183, CCDC117, SERPINF1, GPSM1, NPW, AK1, DNAAF11, TUBB2A, ATM, HEBP1, GRAMD1B, BIVM, A2M, GCLC, HNRNPA3, CCNA2, SLC27A2, MSH6, KATNAL1, DOCK5, RIN3, RAB27B, CTSH, ZNF585B, CYFIP2, SLC10A4, GNAQ, GPD2, RNF217, RGS18, CDC42BPA, RILP, ESPL1, FABP4, HLA-DMA, HEMGN, RB1, ZYX, PDE3B, VCL, ARL2, UFL1, CENPK, PTPN22, WFDC1, CDC25C, FBN2, CD81, CP, CHL1, SLC28A3, KRCC1, S100A3, SLC46A3, WDHD1, LILRB1, FZD5, ITGB2, ZNRF1, APAF1, STEAP4, CYP4F3, EREG, RAD54L, SLC43A3, SLC41A2, ANGPT1, VCAN, WASF1, LHFPL2, ZNF860, ZNF616, RRM1, FHL2, FRY, RFC5, OSBPL10, GPSM2, CPA3, SNCA, TFDP1, SERPINB1

Column: 41598_2021_90424_MOESM1_ESM.xls-Table_S7-Unnamed_4
Caption: GSE24371 and GSE49261 associated with MM were retrieved from publicly available GEO repository (Table **S1**)  Supplementary Information 1
Genes (645): ZNF215, SETBP1, DDB1, TMEM243, IFI6, MYO6, SLC7A1, YBEY, RPS27L, BTBD3, ASNS, RPL7, CSNK1A1, SLC1A5, COPZ1, SDC1, ZFAND5, RHOB, CDKN2A, ARHGAP42, SYT1, HEXIM2, UAP1, ALG9, EDF1, DEPTOR, GUSB, MCL1, SPAG4, RRAGD, ERN1, SEC61A1, CD38, RCN1, SIGMAR1, MEI1, NT5C3B, EVI2B, TMED2, RPS4X, CDV3, NDUFB4, RHOH, DNAJC1, FZD6, YARS1, EIF2S1, HMCES, PPP1CC, NDUFB5, MAGT1, PSMB7, CXXC4, RAB1A, FAABTP, EIF3CL, RPS7, ZNF275, CPEB4, COPS6, IGF1, HSPA13, PPIB, SRPRB, ERGIC3, PRKD2, ATP2A2, EZR, FBXO10, DYNLL1, CPNE5, MARCHF6, SLC39A8, JAGN1, SNRPE, ASS1, RPL18A, ZNF706, TPM4, SLIRP, METTL5, DHPS, RPS3A, KLF6, GLRX, RPS28, IL6ST, CEP170B, TXN, PTP4A3, CLPTM1L, MIA3, EEF2, ELOF1, LSAMP, BET1, TNFRSF17, CCNL1, DST, ARPC5L, NDUFA1, SPRR1A, ILF2, CCNG1, IARS1, MRPL50, RPL30, EIF3L, PDIA6, SLC39A9, SLC25A46, RPS23, ALG8, WIPI1, TMEM258, XBP1, ATP8B2, SMOC1, GNL3, MTHFD2, FBXO2, RPL10, HGF, HARS1, TMSB10, DUSP1, RIC1, IFNAR2, STT3B, LRRN1, MORF4L2, MRPL53, DERL3, SLC35B1, HEY2, LRFN3, RNF122, DERL1, RPSA, CCDC85C, PSMB4, STX5, TMEM59, OS9, ZNF460, TSPAN3, FCGR2B, TRMT112, PHGDH, TBL1XR1, GADD45B, MAN1A1, HSP90B1, NFE2L1, EI24, NRAS, SLC38A2, BLOC1S5, GBF1, SUCLG2, CKAP4, SMIM7, PCMTD1, AFTPH, TPD52, SLC25A36, B2M, MTRR, ANKRD28, EIF2AK3, DNAJC10, MEF2C, EIF3H, STT3A, CADPS2, SCRN1, ALDH18A1, ERGIC2, ST6GAL1, RPS16, GPRC5D, IFITM1, ISCU, ABCE1, TMED4, NADK2, DCTD, RPS13, AQP3, CLK1, NDNF, RPL18, IRF1, TMCC3, EEF1A2, SUB1, UBC, HAX1, EPB41L1, UFC1, MAN1A2, SAR1B, SYVN1, POU2AF1, CAPN2, CD48, TBCEL, OGT, KCNN3, PIM2, ARRDC3, HDLBP, UQCRC2, RPL35A, RPL11, ERGIC1, SSR1, FCHSD2, UBA52, H3-3B, PRKD3, PIGM, NFKBIZ, KLF2, FAM174A, CFL2, PRDX5, SEL1L, BHLHE41, NAXE, FZD3, RPS27, CLDND1, SF3B1, RPL27, UBXN4, CLIC4, PJA2, UBALD2, COX14, YIPF5, NEB, RRBP1, TM9SF3, HSP90AB1, MSANTD4, XPOT, TMEM109, GOLM2, LENG8, PRSS16, CHST15, CDKN1A, PAOX, DKK1, DENND1B, CALU, MYL12B, MLLT3, BTLA, CCT8, MAMDC2, SLC39A7, SUMF2, NME1, ATP5F1A, POLR2H, KLHL6, SYNE1, STRBP, BMP8B, SEC14L1, MYO1D, IDS, MTDH, TMEM205, TRAM1, PAIP2, ST3GAL6, MYEOV, LPIN1, GBA2, ITGA4, TRAM2, OXR1, ANAPC13, SND1, RPL4, PPM1K, SLC16A1, PTGES3, PDE4A, TRIM69, RPL8, TSLIG3A, ZNRD2, SEC23B, NR4A2, PARP1, DPP7, PGM3, HLA-A, EIF1AX, PELI1, RPL32, EEF1A1, INPP4A, TXNDC15, RPL38, PSME2, SLC33A1, RPL37A, TIFA, ATF3, TSPAN31, MX1, UQCRQ, CD274, ARNT2, NDUFAF1, TJP1, PCED1B, PRDX4, RPN1, YES1, FAM3C, PHC3, RPL14, PLAAT3, HSPA5, ARPP19, EIF5, BCAP31, COPG1, PCDHB11, CYB561, SPTLC1, EPM2AIP1, LMBRD1, RNASET2, ANAPC16, SMAD5, NFKBIA, RPL7A, ARF4, EEF1G, CCT7, PECAM1, ZMPSTE24, LMAN1, DDOST, RALGPS2, BTF3, YIPF3, NOMO1, IQCB1, SGK1, FICD, WDR83OS, EMC7, DDX24, VDAC1, RPS5, PNOC, EIF3M, SERP1, ATP5F1B, HERPUD1, MMADHC, RPL39, CD180, EMC4, DNAJB9, FOXO3, PPP6C, BTAF1, IDH3A, CREB3L2, EPRS1, BICD1, IGBP1, AIM2, TP53INP1, RPS6, PRDM1, YKT6, SKIC3, SLC1A4, SLC3A2, SRP68, VPS51, RPL9, NSF, PAIP2B, EHD4, KLHDC2, MYL12A, USF1, DENND5B, CYTIP, ODC1, LYSMD3, SESN2, PHF1, SHMT2, RPS18, IFI16, JUND, STAT1, IFRD1, DDX5, TMED10, TIMMDC1, ATF6, CYB5R2, RPS11, ISG20, MOXD1, MRPL3, CCL3, SERINC1, ITPR3, COX6B1, CYSLTR1, RPL34, ST8SIA4, LAP3, EEF1B2, SSR2, MIB1, COX7A2, SURF4, CIRBP, SSR4, RPLP0, BBC3, HNRNPH1, PRCP, HIPK2, LDHB, CRIM1, TMEM147, SPCS1, LDHA, HYKK, HSPA8, RPS8, CREB3, RPL41, SRPRA, SLC38A1, PSMA4, HIGD2A, CAV1, RPS14, SRI, SCAMP5, TXNDC11, RPL3, REEP5, MRPL24, CHMP2A, H3-5, IRF9, ITGA8, TMCO1, CASP1, TXNIP, UXT, OSTC, ACADVL, SLC25A4, PPA1, YIF1A, MAN2A1, RACK1, ITM2C, ARF1, HYOU1, RPL15, COPS2, WDR6, IDE, DERL2, H1-10, TMT1A, GLT8D1, CUTA, RPL10A, CFLAR, HSD17B12, SEC24D, MAP3K10, SEC63, DPAGT1, ATP6V0E1, PDIA4, DNAJB5, ITGA3, RPS3, UBE2J1, RAB14, UBE2H, GADD45A, KIAA0040, LSR, FRZB, PERP, PSMB3, VOPP1, RPS15, EIF4A2, MAPK13, AIG1, ANXA2, SRSF3, RAPGEF2, TCTN3, UFM1, STAT2, MAPKAPK2, DUSP10, RABAC1, NDUFS5, RPL36AL, GLCCI1, GFPT1, FCRLA, RABGGTB, VDR, CANX, DDX47, SLAMF7, LAMC1, LAMP3, SELENOT, TAF7, LAPTM4A, STARD7, PRKCZ, BTG2, ATRAID, RPLP2, COPB1, RPS25, COPA, NCOA3, AUP1, MAP4K3, TM9SF1, ZFAND1, CNBP, TAP1, RPS15A, NBEA, ST3GAL5, UBE2G1, RPL12, PMEPA1, GAS6, TAPBPL, JCHAIN, PABPC4, PSEN2, NOL3, NEU1, RAB36, GNAS, VCP, PSMD14, COX7C, RPS20, PSAT1, SLC25A23, POU6F1, ETFA, EIF3K, CLINT1, BMP6, CDK5RAP3, PSMA6, MLEC, SPCS3, BUB3, NARS1, TMBIM6, H4C15, RPL19, RPS19, ENTPD4, IRF4, FNDC3B, SERTAD1, DNAJB11, IDH2, COXFA4, JUN, EIF1, NANS, TENT5C, KDELR2, PARP14, MAGED2, RPL17-C18orf32, EEIG1, FBXW7, P4HB, ADAR, COX5A, PMM2, ELL2, XRN1, EEF1D, HINT1, FKBP14, YPEL5, COX6C, NOP58, IKZF3, WFS1, PRELID1, SEC11C, EIF3I, H2AC6, URGCP-MRPS24, PARM1, TSC22D3, SSR3, PARP9, ARCN1, GLO1, IFNAR1, HLA-E, DUSP5, CCNC, RPLP1, GNG7, LMNA, B4GALT3, GANAB, NME2, MANEAL, GPBP1, GPHRB, NDUFV1

Column: 41598_2021_90424_MOESM1_ESM.xls-Table_S7-Unnamed_5
Caption: GSE24371 and GSE49261 associated with MM were retrieved from publicly available GEO repository (Table **S1**)  Supplementary Information 1
Genes (632): EIF3H, UBE2G1, SLC39A7, SRI, RNASET2, PMM2, RPLP1, MEI1, ASS1, YBEY, SEC23B, AUP1, SLC7A1, DNAJB9, FAM3C, ATF3, ITGA3, POU6F1, TJP1, MAN2A1, PELI1, BET1, RABAC1, OGT, PPIB, COX6B1, PHC3, ITGA8, CRIM1, SLC1A5, JUN, PRCP, VPS51, SIGMAR1, NSF, LMBRD1, LRRN1, TM9SF3, IRF4, STAT1, KLF6, PDIA4, EIF3L, MRPL24, IL6ST, RAB1A, RPL10, RPS13, RPL18A, TMCC3, NOMO1, MX1, ITM2C, ILF2, SSR3, TIMMDC1, BMP6, COX14, MYO1D, IFI16, SMAD5, RPS3A, SYVN1, SRSF3, ZMPSTE24, MCL1, CCNL1, SLC3A2, PNOC, EIF1AX, AIM2, JAGN1, MYEOV, SETBP1, SLC16A1, H3-3B, MORF4L2, UBA52, OS9, PAIP2B, RPL30, SMIM7, TMED2, RPS6, EEF2, SLC38A1, HERPUD1, HEY2, NDUFB5, EIF2S1, MIA3, SCRN1, IQCB1, PERP, SF3B1, RCN1, FRZB, TMED4, SERINC1, DNAJB11, LAMC1, TM9SF1, RPL12, SPCS1, GLRX, GNG7, WDR6, MMADHC, TSLIG3A, CDKN2A, NAXE, UFM1, CREB3, EIF5, STX5, EZR, GPRC5D, RPS3, FOXO3, TPM4, HGF, HLA-E, PIM2, OXR1, TXNDC11, ALG9, VOPP1, ZNF275, EMC7, CLIC4, PTGES3, NEB, BTG2, TBL1XR1, HSPA8, ITGA4, YKT6, MYL12A, DERL3, LMAN1, RABGGTB, ANKRD28, HINT1, FZD6, CANX, TMSB10, UBALD2, TIFA, DNAJC10, ENTPD4, IRF1, TRMT112, PCMTD1, IFI6, PAIP2, SCAMP5, NADK2, SERTAD1, CPNE5, PHF1, RPS18, BICD1, RPS4X, TRAM1, FICD, WFS1, RPS14, CCT7, UXT, CCNC, ZNF215, RPLP2, COX7C, CNBP, IFITM1, BHLHE41, HIGD2A, RHOH, MIB1, TMED10, SLC1A4, ELL2, PDE4A, COPS2, LPIN1, ANAPC16, LAP3, CCL3, ANAPC13, RPS5, PARP14, AFTPH, RAB14, PECAM1, PSMA4, ABCE1, ATF6, RPL39, HAX1, RPL41, PARP9, TMEM109, BTAF1, ST8SIA4, YIPF3, NFE2L1, CCNG1, CD38, NT5C3B, NDUFAF1, TAF7, BCAP31, EVI2B, ERGIC1, CCDC85C, PCED1B, GADD45B, COPA, RHOB, RPL19, FBXW7, PSAT1, RACK1, ERGIC3, PDIA6, SPAG4, TXNDC15, KLHDC2, NR4A2, NFKBIA, ETFA, CD180, UBE2J1, CPEB4, JCHAIN, ZFAND1, RPL32, CYB561, URGCP-MRPS24, HSD17B12, MAMDC2, UQCRC2, NDUFA1, HSP90B1, RPL7, RPL15, SNRPE, ST3GAL6, TSPAN31, ERN1, EHD4, OSTC, CXXC4, H2AC6, RPS23, PTP4A3, PAOX, SEC14L1, PSMA6, SESN2, ARPC5L, GAS6, NCOA3, PCDHB11, RRAGD, NOL3, GPBP1, XPOT, MAP3K10, DDX47, RPN1, RPS15A, SYNE1, SAR1B, CAPN2, NFKBIZ, MRPL3, PPP6C, CIRBP, FCHSD2, PRKD2, DUSP10, CLINT1, PMEPA1, TP53INP1, LYSMD3, RPS27, NDUFS5, CAV1, CADPS2, CFLAR, IKZF3, YIPF5, PRKCZ, DDX24, YPEL5, HMCES, B4GALT3, UAP1, SUMF2, EIF3CL, ELOF1, RPL17-C18orf32, HSPA13, NANS, EI24, HYOU1, YES1, SEL1L, ODC1, LMNA, TXNIP, CFL2, DENND1B, ADAR, SERP1, GNL3, ST6GAL1, COPZ1, MYL12B, BTBD3, TCTN3, ARCN1, PRELID1, FCGR2B, PRDM1, RPL9, GBA2, DERL2, INPP4A, MYO6, KIAA0040, PABPC4, SSR2, NRAS, DUSP5, BBC3, PPA1, ATP6V0E1, DDB1, RPS11, ARHGAP42, CDV3, PSMB4, PPP1CC, EIF3K, SEC61A1, KDELR2, CHST15, LENG8, TBCEL, NME2, CLDND1, PJA2, PRKD3, TMEM147, NEU1, JUND, COX7A2, RPL27, PARM1, PSMB7, ARPP19, IGBP1, TXN, LAMP3, FAM174A, TNFRSF17, TSC22D3, REEP5, IFNAR2, SLC25A46, FZD3, MAP4K3, SLC25A4, TMT1A, DNAJB5, CASP1, GFPT1, CEP170B, ZNF460, TSPAN3, CHMP2A, RPL8, PSMB3, ATP2A2, RPS16, CDKN1A, UBC, ST3GAL5, SLC25A23, ISG20, SLC25A36, HYKK, KLHL6, SKIC3, ARF4, ITPR3, UBXN4, HSPA5, SHMT2, ZFAND5, CLK1, B2M, GOLM2, HEXIM2, UQCRQ, FNDC3B, PRSS16, CSNK1A1, CKAP4, EPB41L1, COPG1, ARNT2, RPSA, SPRR1A, METTL5, KCNN3, GANAB, EIF3M, UBE2H, FCRLA, SUCLG2, CYB5R2, DDX5, RPL38, FAABTP, IRF9, SEC63, CYTIP, RPS28, ATP8B2, GPHRB, MLLT3, YARS1, POLR2H, MRPL53, SLIRP, YIF1A, DUSP1, RPL7A, RRBP1, LRFN3, RPS19, MAN1A1, MRPL50, ACADVL, GBF1, RALGPS2, TRAM2, RPS27L, TMBIM6, COX5A, SND1, IDE, NBEA, SRPRB, EEF1B2, CD48, ALG8, SSR1, RPL34, GLT8D1, RPL37A, PARP1, RAPGEF2, FBXO10, DNAJC1, CALU, TPD52, STAT2, PRDX5, XBP1, SDC1, IFNAR1, EPM2AIP1, SRPRA, VCP, RNF122, RPL14, DERL1, AQP3, HSP90AB1, TRIM69, PHGDH, CDK5RAP3, NME1, BUB3, SUB1, LSAMP, RPLP0, MANEAL, ALDH18A1, EEF1G, PRDX4, NDUFV1, HIPK2, DCTD, EMC4, TMEM258, PIGM, ARF1, STT3A, GADD45A, DST, SSR4, SRP68, STARD7, RPL10A, NDNF, AIG1, STT3B, IGF1, LSR, USF1, EDF1, ERGIC2, DPP7, RAB36, SLC39A8, SEC11C, ZNF706, RPL36AL, ARRDC3, BLOC1S5, COPB1, TMEM205, HLA-A, COXFA4, FBXO2, EIF2AK3, PGM3, EIF4A2, SURF4, MEF2C, GLO1, WDR83OS, IDH3A, LDHA, MAPKAPK2, SLC35B1, PSME2, EIF3I, RPS15, TAPBPL, PSEN2, CD274, UFC1, SLAMF7, PPM1K, MTRR, HNRNPH1, COPS6, CLPTM1L, DYNLL1, SEC24D, FKBP14, ATRAID, SLC33A1, MAN1A2, RPS20, DEPTOR, COX6C, RPS8, SLC38A2, SPCS3, NDUFB4, LAPTM4A, SLC39A9, DHPS, KLF2, IFRD1, MTDH, BTLA, MOXD1, CREB3L2, EEF1D, CYSLTR1, IDH2, DENND5B, ISCU, GNAS, SPTLC1, VDAC1, VDR, GUSB, GLCCI1, TAP1, MAPK13, NOP58, P4HB, RPL18, RPL4, TMEM59, MSANTD4, SYT1, RIC1, RPL3, ANXA2, XRN1, ASNS, RPL35A, TMEM243, MAGT1, DKK1, EEF1A2, MTHFD2, EEF1A1, PSMD14, HDLBP, EEIG1, STRBP, DDOST, WIPI1, BTF3, RPS7, SMOC1, SELENOT, TMCO1, RPL11, CUTA, EIF1, DPAGT1, SGK1, MLEC, POU2AF1, BMP8B, RPS25, MAGED2, CCT8, LDHB, IDS

Column: 41598_2021_90424_MOESM1_ESM.xls-Table_S8-List_of_up-_and_down-regulated_miRNAs_a_and_inversely_correlated_gene_targets_b_in_multiple_myeloma
Caption: GSE24371 and GSE49261 associated with MM were retrieved from publicly available GEO repository (Table **S1**)  Supplementary Information 1
Genes (1237): SHTN1, TMEM217, OBI1, SPTLC1, TFDP1, LYST, TMED2, PCMTD1, ELL3, CKS2, CSTA, PTGR1, TRMT1L, PSMB3, CTSE, FRY, VAT1L, TPD52, RAB7B, STT3B, TMCO1, KCNK5, NFKBIZ, SKIC3, BLZF1, PSMB7, GPBP1, MIS18A, ZNF585B, GAS2L3, IFITM1, KALRN, IDS, PARM1, MAMDC2, CDC42EP4, NCOA3, MYL12B, RPL19, MSANTD4, ZNF616, CYTL1, PPP6C, ARNT2, CRIM1, EDF1, LPL, HMBS, ATP8B2, KCNN3, HMGA2, RFC3, FCGR2B, CLIC4, MAN2A1, SKAP2, WASF1, LIMA1, TBCEL, CHST15, FBXO7, TMCC3, TLR2, STEAP3, S100A12, COPG1, SPC24, TLR4, PTK2, DHPS, PRKD3, GRTP1, ZNF860, RPS27, TNFRSF21, GPR137B, RPL3, XPOT, AGFG2, TRAM1, NTN1, FZD5, EIF3K, CD36, RPL41, KIF20A, TRANK1, MEF2C, PRKAR2B, ISCU, SERPINF1, PSME2, SYCP2, HLA-DQA1, PDIA6, NRIP1, GTF2A1, ZMPSTE24, AFTPH, SLC27A2, ZNF253, NME4, ZNF737, BICD1, AKR1C3, PRKCH, RPS25, RPN1, CYSLTR1, ZNF721, STAR, GPHRB, EIF3H, COPA, HADH, LHFPL2, HLA-DPA1, MEST, AK1, EEF2, RPS13, CAPN2, PSAT1, MRPL53, RPL18, DDX47, NRXN2, TSPAN3, ATP6V0E1, MX1, MTRR, HIP1, CD180, CD38, ENG, CENPK, MINPP1, STARD7, APOC1, UBE2G1, SACM1L, NDNF, KRCC1, NDUFA1, GNL3, IL1A, TAL1, TAPBPL, NR4A2, PRSS16, RAB32, OSTC, PTPRE, E2F8, IGF2BP2, MYO1D, IDE, HSD17B12, NDUFAF1, ARHGAP22, DERL2, FBN2, PMM2, TRIM6, CD68, CD81, TGDS, VCL, TMOD1, RIC1, FCHSD2, LILRB1, RPL18A, TUBB, SORL1, ANXA2, CABLES1, GNAS, CD79A, PELI1, PIGM, IDH2, RFC5, SEC63, TUBA1C, ARRB1, ZNF43, GADD45A, SCHIP1, ZNRD2, COX14, CKAP2L, LMAN1, LAPTM4A, ERGIC3, RPL17-C18orf32, TFR2, LMNA, COXFA4, ATF3, DNAJB9, ATF7IP2, ERLIN1, ARF1, OSBPL10, SLC25A23, RACGAP1, IRF9, NAXE, SSR1, FHL2, SLC2A14, RPL10A, HES6, ERI2, CPNE5, HP, PNKD, DMXL2, TPM1, DEPDC1, TMEM205, BTG2, CANX, CRYZ, HLA-E, KIF20B, EVI2B, ORC1, ITGAM, GAS6, MEI1, CDCA3, SF3B3, NEURL1B, GNG7, VRK1, LSR, MBP, TTK, BLOC1S5, COX6B1, EIF3I, SERPINB2, PCDHB11, NFKBIA, SLC10A4, RPS4X, CDC42BPA, GLT8D1, SACK1D, CENPU, TNC, ARRB2, ZNF521, MPP1, SELENOT, OS9, ANKRD28, SESN2, RPL34, SF3B1, MEX3A, CDK1, GASK1B, PTGER2, LENG8, RPL27, ZC3H6, MOSPD2, CCDC85C, SLC2A4, RGS18, DDX24, FNDC3B, MRPL24, FYN, CEP152, ANAPC13, ITGAX, FLT3, ZFAND1, F13A1, BEX1, RSPRY1, CCL20, COPS6, AUNIP, KIF13A, DENND5B, EEIG1, ZNF260, NDUFB4, RAB3IL1, HDC, XBP1, GPR183, SLC29A1, CADPS2, MPL, CYTIP, ROCK2, RRBP1, CYP4F3, ZCCHC2, CXCL1, CD4, ZNF383, ORC3, BTLA, UFL1, PLEK2, TXN, GLDN, MAML3, ZNF385A, ST6GALNAC1, KLHDC2, REEP5, ESCO2, ALG8, CCNG1, VCAM1, ABCB1, RPS28, MSH6, LRFN3, PERP, MPHOSPH8, EEF1G, ETFA, KPNA2, DSCC1, EIF3L, POLD1, TMEM147, CD274, TAC3, UHRF1, ATAD2B, PRKD2, PARP1, BIVM-ERCC5, RAB14, SLC16A9, OBSL1, YIPF5, MNDA, EEF1B2, ELOVL6, KLRD1, TCN1, DNAJC10, HOXA9, TMBIM6, TMEM156, HMOX1, MCL1, GNAI1, HLA-A, CDKN1A, NOMO1, FRZB, ATM, BUB1B, JCHAIN, FCRLA, MMP8, WDR83OS, RNF152, PHC3, ERCC6L, TMT1A, PTGES3, PSMD14, S100A3, SUPT20H, NME1, RAB36, SLC43A3, EREG, MAPKAPK2, CHMP2A, RTTN, URGCP-MRPS24, MAP3K10, SIRPB1, BCL7A, CUTA, EI24, IDH3A, COX7C, LYSMD3, EIF1AX, COX7A2, KIF15, TMED10, EPB41L1, NARS1, PDGFRA, ACADVL, CIT, POLR2H, RPL10, DEPTOR, CLDND1, HSP90B1, TRAM2, BBC3, RPS6, GNAQ, SERP1, ESPL1, SPA17, HIGD2A, DEK, HOXA10, NEB, RPS3A, PRDM1, GMPS, GNG2, SEC11C, PECAM1, DKK1, RPS18, DERL1, SLC5A3, S100A9, RPS16, COPZ1, CXCL2, DPP7, NFIA, ZFAND5, SNRPE, ANPEP, IL4R, RNF217, ERN1, VPS36, SPTLC2, BMP8B, CREB3, EXOC1, IFI16, NR4A3, ATP7B, GOLPH3L, CASP1, ACTN1, ALDH18A1, LDHB, SRI, PPA1, RHD, EFS, TRIM59, EEF1A2, MAP4K3, ASS1, JUND, RPL7, CCDC117, EIF5, HARS1, WDHD1, HEMGN, LTF, NOC3L, RPL8, HDLBP, CST7, LAMP3, TMED4, FICD, TPM4, SPCS1, HPS4, LCP2, CYFIP2, DNAJA4, ZNF256, LIN7A, TJP1, H1-5, RRM1, PRELID1, KIF4A, PELI2, ILF2, MYO1F, DNAJB11, NDUFB5, VNN2, FOXO3, PLA2G7, ARPP19, SSR3, MAN1A2, SMOC1, GPD2, ATP5F1B, ENO1, CDA, IFNAR1, SCRN1, ABCE1, UBALD2, COX5A, TIMMDC1, ERGIC2, MIA3, HHEX, PAIP2, SULT1B1, RFC4, EGR1, STAB2, CCT6A, ZNF460, DIPK1A, POU6F1, GRAMD1B, IRF4, SLC40A1, SLC41A2, RNASET2, OSBPL3, TMSB10, CXXC4, GCA, AIM2, ITGB2, ZNF675, CYYR1, IKZF3, CP, PLPP4, PLAAT3, TSPAN31, EIF2AK3, TXNIP, GCLC, IL18, UBXN4, GRB10, ACADM, RPS19, SND1, CD24, MARCHF6, RNF182, COPS2, EXOSC8, AK4, CD226, MIB1, ABCD3, AKR1C1, RHOB, LAMC1, GFPT1, TSLIG3A, RPL39, MANEAL, SLC14A1, MORF4L2, KDELR2, SRP68, P2RY1, RPS15, XRN1, SLC7A1, ST8SIA4, CXCL12, RPL12, FZD6, MAPRE2, HIPK2, RPS27L, RNF122, EZR, ART4, ZNF706, SUCLG2, MCM3, SLC25A36, HAUS6, IGBP1, SLC46A3, PROK2, ZNF322, ERGIC1, EPRS1, NEU1, CKAP4, MPP7, DMTN, RPS8, CD84, LPCAT2, DYSF, BUB3, YKT6, SERINC1, RAD54B, MAGED2, AOAH, TRIP11, SLIRP, HINT1, SPAG4, SLC33A1, TMC7, RB1, JAGN1, TIFA, CCNA2, NHLRC2, EXO1, PGM3, SMAD5, ALG9, EMC4, YBEY, COTL1, NDC80, POLQ, PTX3, RPS3, CDK5RAP3, CENPE, VAT1, SLC25A4, CAPS2, SLC25A46, RAB27B, TMEM59, STAT1, FNBP1L, RCC2, CHD9, FKBP14, CPM, DERL3, WDR6, ITGA8, P4HB, TST, TPGS2, GLRX, IRF2, UBA52, CREB3L2, WDR89, DYRK3, IGF2, GLCCI1, ARL2, CDKN2A, ZNF618, SLC35B1, MTHFD2, CCNL1, COX6C, ST3GAL6, HEBP1, ARHGAP42, PHGDH, BAHCC1, NCF2, APAF1, DYNLL1, SACK1F, BAZ1A, SAMHD1, RPS14, TNFRSF17, HBQ1, AHR, ARF4, SERHL2, ACP3, LMBRD1, SLC1A4, SUB1, CHI3L1, CHRDL1, HSPA5, CNBP, TM9SF3, CYB5R2, SYT1, BTF3, ELL2, DUSP1, UBAC1, NUDT1, AURKB, SEC24D, GBA2, IL7R, CDV3, SGMS2, BAALC, LMNB1, BRCA1, MTFR2, FBXO10, RACK1, COG6, NDUFS5, DNAJB5, SUPT16H, ENTPD7, CDC25C, MCTP1, H2AC6, ZNF438, HGF, TRPS1, TMEM243, TC2N, DDX5, IL1R1, UFM1, ENTPD4, TROAP, SNCA, LEPR, ATP2B4, IARS1, PPM1K, PLK1, EMC2, SLPI, WIPI1, OXR1, PARP9, ATF6, ABCA13, PTP4A3, ANAPC16, STRBP, UQCRQ, POLE2, RAD51AP1, FBXW7, ZNRF1, GCC2, NPW, CALU, SGO1, SLC39A9, CYBRD1, SLC1A3, PTPN22, DOCK5, PMP22, GINS2, RPL35A, SLA, ITGA5, BHLHE41, ZNF275, HEXIM2, SEC61A1, ZNF850, H1-10, TCTN3, FAABTP, RPL30, RABGGTB, TEX30, HMGB2, EHD4, TUBB2A, KIF11, HNRNPH1, NEFH, SDC4, TBL1XR1, HERPUD1, PRCP, RPS11, CCNC, FUT1, GXYLT2, STRIP2, FBXO2, GRK3, EIF1, ABCG2, TONSL, GADD45B, ATP5F1A, CENPV, RCN1, GPR65, UQCRC2, CD48, KCNA2, C2CD5, NBEA, GPRC5D, SLC39A7, ALDH1A3, YARS1, GLIPR2, SP140, CEP170B, OLFML3, DUSP10, SPIC, HNMT, PJA2, SSPN, MACROH2A1, IL6ST, CSNK1A1, POU2AF1, HMCES, VCAN, CAV1, TMEM258, SPRR1A, SLC25A37, STX5, RPS20, KLF6, HNRNPA3, ODC1, PPP1CC, DDOST, BORA, MCM7, SLC3A2, FAM174A, B2M, FABP4, SPAG5, YPEL5, DDB1, IGF1, UBE2J1, ISG20, LDHA, H3-5, TSPAN2, REL, PNOC, RRAGD, CNRIP1, DNAAF11, UXT, NRGN, H4C15, PTPN12, MBOAT2, TM9SF1, AIG1, SYNRG, ERMAP, VPS51, ATP2A2, G0S2, ELOF1, CKAP2, WFS1, LPGAT1, CSGALNACT1, TMEM109, LTN1, CDC20, RIN3, RALGPS2, PSMA1, KYNU, TUBAL3, DENND4C, XK, RPL32, GPSM1, BUB1, TRMT112, PATJ, DENND5A, JUN, ESD, AZU1, ANGPT1, CDCA4, PYGL, PREPL, SMIM24, ITPR3, OSBP2, SESN3, HYKK, PPIB, PLXDC2, ESM1, NCEH1, RILP, EEF1A1, SAR1B, USF1, PABPC4, CENPF, MAGT1, RPLP2, MLLT3, SEC14L1, RPL4, B3GALNT1, RAD54L, TOP2A, ITM2C, DPAGT1, CLINT1, TFRC, ZNF215, PDIA4, SETBP1, SDC1, ZEB2, ATP1B2, STT3A, ST3GAL5, SLC39A8, SYTL4, RARRES2, ST6GAL1, PSMB4, COPB1, NANS, ANLN, SERPINB1, RPL7A, ASNS, VDAC1, YES1, STRADB, SRPRA, GBF1, TGM2, IFI6, HSPA8, SEC23B, ALDH1A1, LAP3, RPSA, METTL5, BTAF1, KCNH2, YIPF3, MIMS2, MMP9, ARPP21, PIM2, ARPC5L, PIWIL4, CDC7, OLR1, EEF1D, TRAK2, UBC, LYZ, CYB561, VANGL1, MKI67, NDUFV1, PTGER4, GLRX5, NUF2, PRKCZ, LRRN1, RPL38, ASB9, RAB1A, RPL14, SLC22A4, AUP1, RPS7, ADAR, GPSM2, RAG1, SERTAD1, PDE4A, LSAMP, H3-3B, PAIP2B, USP15, VCP, EIF2S1, NOL3, UFC1, NLRP3, EIF4A2, B3GNT5, MPC2, TIMELESS, RIBC2, MCM6, PSTPIP2, TXNDC15, CAT, CEP97, SLFN11, ZYX, TPX2, RPL9, TMSB4X, RNF125, RNASE6, NADK2, LRIF1, NRAS, ANXA3, ASXL2, GJB6, ITGA3, MNS1, IQCB1, TMT1B, HSPA13, NME2, UAP1, TNFAIP6, GLO1, HMMR, BTBD3, SLC38A1, PLK4, CHL1, DCTD, INPP4A, RPL37A, ARHGEF10, SEC23IP, EIF3M, CEACAM6, DST, COL23A1, MAN1A1, RHOH, SLC1A5, HOOK1, NSF, CHAF1A, GAS7, MLEC, SCIMP, PRDX2, TENT5C, NREP, RPL15, RPLP1, MTDH, STAT2, MYEOV, NFE2L1, AQP3, BET1, YIF1A, SRPRB, CCT8, KIAA0040, LCN2, STEAP4, MCM4, WFDC1, CPEB4, PSMA6, PSMA4, ARRDC3, SHMT2, MYL12A, SLAMF7, MAPK13, ZNF217, OGT, CCNB2, PHF1, FANCD2, ARMCX3, CMAS, BIVM, MRPL3, PARP14, KLHL6, HSPA1A, CA1, RCBTB2, PARVG, HPRT1, CFLAR, EBF1, PCNA, CIRBP, TAP1, SYVN1, CLPTM1L, NCAPD2, SLC22A15, B4GALT3, SMIM7, SSR4, ARCN1, CCT7, RPS5, TSC22D3, FCAR, EPM2AIP1, DOCK10, A2M, MSH2, CNKSR3, PDE3B, TICRR, SSR2, UROD, SYNE1, FZD3, ITGA4, ZNF429, SLC16A1, MME, RAPGEF2, IRF1, ETS2, ATAD5, PCED1B, CCL3, MOXD1, IL1RAP, OLFM4, HEY2, SGK1, HYOU1, LPIN1, RPLP0, NT5C3B, RILPL2, PNMT, ATRX, NOP58, TP53INP1, GUSB, METAP2, IFNAR2, CLK1, FAM3C, GOLM2, MRPL50, HLA-DMA, TAF7, RPS23, PARP4, MYB, KLF2, EMC7, RPS15A, IRAK3, CA2, RABAC1, SLC38A2, SEL1L, ATRAID, DENND1B, GNG11, TXNDC11, GANAB, DEFB1, YBX2, RPL11, HAX1, SIGMAR1, BCAP31, NRIP3, CYP1B1, CCDC28B, ASAP2, MMADHC, SLC28A3, CFL2, BLNK, VDR, NMNAT3, PHACTR2, CNOT1, DLGAP5, RPL36AL, ZFP62, PRDX4, C5AR1, PSEN2, ANKRD22, EIF3CL, ADD2, SCAMP5, KATNAL1, PRDX5, DUSP5, SURF4, ASPM, TRIM69, UBE2H, SLC6A8, PMEPA1, KIF26A, PXK, CTSH, C3AR1, VOPP1, CD58, PARPBP, POGLUT2, BMP6, SPCS3, SUMF2, MYO6, CPA3, ITGA6, FGFR1, SP100, HBEGF, SPIN4, PAOX, HSP90AB1, SRSF3, TNFSF13B, DNAJC1, CD96, PLAUR, IFRD1
